Source: Rummagene, which extracts columns of genes from supplementary tables. Genes are given as human symbols even where the study used another organism, and not in the table's order.

Genes (52): DGUOK, DERL1, CAMK2G, MAPK8, CLIC6, GNAO1, PRKCA, PLA2G4A, CALM1, DCTN1, CACNA1B, SLC18A1, SDCBP, FUS, CACNA1C, FSCN1, PLCB1, MAP2K1, EIF2AK3, DRD2, H1-2, ITPR1, AURKA, DRD3, ARNT, ILK, SNCG, UBR5, GRID2, NHERF1, GRIK5, ERBB2, XPO1, RAF1, EPB41L1, PPP3CC, MYC, AKT1, GRIA3, GRIA1, VIPR2, GNB2, CAMK2A, CAMK2B, PPP1CB, CMTM4, CDK4, PTGER3, GNAS, MAPK3, YWHAQ, SLC39A1
Column: fpsyt-13-797329.nxml--Unnamed_0
Caption: result, hub genes in the expanded networks were extracted and explored in further detail (**Table 3**)  Hub genes from known SCZ-associated genes (gene set A) and from gene set B with supportive evidence from at least two pathwaysHub genes from gene set ACACNA1CGNASGRIA1GRIA3DRD2GNAO1MAPK3PLCB1PRKCAAKT1CACNA1BCALM1CAMK2ACAMK2BDRD3GRIK5MAPK8PLA2G4APPP3CCPTGER3SLC18A1VIPR2Hub genes from gene set BCAMK2GMYCSDCBPARNTEPB41L1ERBB2FSCN1SLC9A3R1AURKACDK4CLIC6CMTM4DCTN1DERL1DGUOKEIF2AK3FUSGNB2GRID2HIST1H1CILKITPR1MAP2K1PPP1CBRAF1SLC39A1SNCGUBR5XPO1YWHAQ

Genes (35): RBM8A, PCBD1, TLE1, ERG28, AATF, H1-2, PPP4C, FSCN1, DBNL, DDIT3, FAM110C, RPLP0, PTK2B, TCOF1, SF3B1, SF3B2, FITM2, ARL3, TEK, CAMK2G, DUSP5, RNF220, TMEM219, JAK1, RETSAT, MKRN2, AKAP12, XPO1, RPL22, SMARCC2, CRKL, EMC7, SETD6, DCTN1, MACROD1
Column: fpsyt-13-797329.nxml--Unnamed_1

Paper: PMC8978801
